Paper: PMC7591027
Gene lists read by software from the paper's tables and supplementary files (Rummagene). Names were converted to human gene symbols, whatever the organism studied; row order is not kept.

Column: pntd.0008720.s005.xlsx-Kinases-Unnamed_6
Caption: STE (n = 17), TKL (n = 16) and atypical (n = 8) kinases (**S5 Table**)  Predicted G protein-coupled receptors for Sarcoptes scabiei.(XLSX)  Click here for additional data file
Genes (40): ATP7A, BMP2K, CDK12, CDK20, CDK4, CDK5, CDK7, CDK8, CDK9, CHEK1, DAPK1, DYRK1A, DYRK2, GAK, ILK, KSR1, LIMK1, MAK, MAP2K1, MAP2K3, MAP3K13, MAP4K5, MAPK8, MARK1, MELK, MSN, MYT1, NIM1K, PLK1, PRKCA, PRKCD, PRKCI, RIOK1, RIOK2, SIK2, SLK, SNRK, SPG21, TRRAP, ZHX2
